Gene lists read by software from the paper's tables and supplementary files (Rummagene). Names were converted to human gene symbols, whatever the organism studied; row order is not kept.

Genes (1099): TDRD6, CTF1, FGFR3, NFASC, LMO3, FKBP10, HOXA6, B3GALT5, ENO2, WFS1, ABCA6, MMP2, GASK1B, PRR7, MSX2, EXPH5, LTBP2, PAQR8, GPR183, MUC5B, GLRX, DDX60L, DKK3, ROBO3, TNFSF13, HOXB2, IRX5, EYA4, PEX3, KCNK10, S100A12, LARGE1, NGLY1, PTP4A1, ATP8A1, TLL1, STS, CFI, LDOC1, DLX5, SELENOP, SERPINB4, AMOT, IRX3, FGF13, ACHE, CTSZ, ATP1A1, LRP1, WNT4, IL36A, TRIM6, WFDC5, CRYBG1, HES4, HAS2, MROH6, SH3BGRL2, HTR2B, SAA1, EGFLAM, PLBD1, STK17B, DAGLA, SDK1, BMPR1B, LRRC8A, SOX21, AQP3, OSR2, CYB5R1, FOXE1, TCEAL4, RAB27A, GBP2, FIBIN, FAM120B, PEG3, ANO4, EOGT, CMPK2, USP54, ESAM, NID1, COA7, CDK2AP2, RSAD2, CAPNS2, DEPTOR, SCNN1G, SEMA3A, SAMD9, RGS2, PTPRD, ACO1, ANKRD6, THBD, VSTM2L, SCARB1, CCN1, CHPT1, GCLM, GAD1, EGFL6, SAA4, RNF128, IMPA2, CAMK2G, PMFBP1, IRX2, FAM117B, EPHB6, ZPLD1, SYNPO, ANPEP, TBX1, EDIL3, IRF7, SEMA3B, MCOLN3, PLXNA4, SORD, CLDN7, ATP6V0A4, ZNF107, STON1, CIDEA, HLF, GPR15LG, TMEM171, CXCL17, DSC3, C5AR2, CA2, SULT1B1, MORC4, DPYSL2, CRLF1, ABTB2, MAN1A1, MAF, FAAH2, BATF, NPFFR1, WNK2, KCNG1, NXNL2, NINL, SHC3, USP9Y, PLCD3, NEO1, F2RL1, DOCK5, SYDE1, STOX2, PALMD, IFIH1, WDR72, PROS1, RNF130, GPR153, TGM1, COL3A1, CCDC68, ME3, FADS6, MILR1, RAMP1, BMP2, ADAM12, LRRN1, STAT5A, SHANK2, IGFL1, ZBTB10, GLCE, PMEPA1, MAB21L3, IL1RN, NT5DC2, CD74, RTP4, CMTM7, GAS7, HOXA5, SOSTDC1, ATP10A, NMU, C3, FAM149A, STK39, ENC1, NTN4, TBL1Y, ACSF2, ITGB8, RERG, KCTD17, CCL20, RCAN1, HNF4G, CYP3A4, LGALS1, CLGN, FAM107B, GGCT, NDRG2, FOSB, PLA2G2F, MSRB3, SERPINB3, IGFL2, GYG2, CHST6, ELFN2, RRAGD, LYZ, RGS4, PRKAB1, CBX6, DDAH1, APOBEC3A, ERP27, S100A8, KRT78, PRAC1, SLC1A1, SLC6A8, TSC22D1, CYP4F3, PXYLP1, PLEKHH2, PDZRN3, PLEKHS1, ACSL5, RBP1, SLC60A1, NBPF10, UBA6, GPC4, CNTNAP4, ROBO2, HOXA3, CUEDC1, MEST, SAMD9L, TSPAN5, SLC11A2, OTULINL, RARB, KLF4, PRSS12, PGBDF, RORA, ANKRD29, CAPN2, TPM2, CPPED1, HOXC10, HOMER2, EIF3J, TFAP4, LURAP1L, CDHR1, KRT4, TWIST2, GALNT13, SNTB1, TSPAN13, NEURL1B, NIPAL1, KAZN, ADAMTSL5, FUT4, FN3K, ZSCAN31, S1PR3, SPTBN2, RNF217, MAP1S, NR1D1, CLEC7A, COL8A1, MAPK10, ZBTB5, POU2AF3, CYP2C9, FBXO2, AGMO, SGK1, CERS4, CCN2, PLAAT3, CLCF1, MGAM, FBXL7, DOCK3, TMEM132A, GATA3, LAMB3, TTC7A, NOL6, CLDN3, PEPD, FAM181B, KRT10, MYRF, ETV7, TMC7, HOXC12, CYP2U1, FRMD4A, ACVR1C, GALNT2, POU2AF1, AP1S3, ZNF704, ZNF816, ENG, RASSF10, TGFB1I1, HSPA6, ST6GALNAC1, HOXC4, RGS10, CYGB, HEY2, SP6, ARHGAP20, SPESP1, GLCCI1, RND1, PHF11, IGF2, KCP, EPB41L4A, FKBP5, HOXC9, ANK3, TIAM1, FLG, HR, SMPDL3A, SPINT2, FBN1, SLC15A3, C1orf216, RBM20, CCNJL, OAS1, FSTL1, PIK3C2G, PPP1R16B, HOXB6, CPA6, FA2H, FER1L6, PTPRN2, HACD4, BEAN1, FOXA1, FLRT3, HOXD11, SATB2, ADGRF4, POU2F3, RGMA, PLOD1, HOXB9, CUX2, RFK, CMTM6, ACP3, SYNE1, LEF1, PDE2A, KREMEN1, FADS3, PLAAT2, ARK2N, SLC34A2, GPX2, COL6A2, ICAM5, TMEM45A, EPSTI1, LBH, PLA2G2A, MAN1C1, SDK2, SLAMF9, DAPK2, TMEM255B, GALNT18, ORAI2, CHI3L2, SHROOM1, HSPA2, TSPAN6, WNT10A, SPAG4, ID2, HIVEP3, CYP1B1, DSC1, CYP4F8, SPMIP1, ZNRF2, EIF2AK2, PYGB, RXFP1, ST3GAL1, IL18, PAX9, GPRC5B, FABP12, NLGN4X, B4GALT5, P4HA2, GPSM1, IFIT5, HOXA1, EMP2, ALOX5, SMIM10L2A, TGFBR2, THBS2, ADGRB1, IFI6, RPS6KL1, EFEMP2, SNCG, TRIL, SKAP2, TOM1, PGPEP1, ADAMTSL3, RUNX1, BCAR3, IFI35, INF2, SHROOM4, AKAP12, CRISPLD1, AXL, SRPX2, SLC16A9, PLAAT4, FSTL3, TRPV4, CRACR2B, SP100, ZNRF1, SLC26A9, SIAH2, ACKR4, KRT19, VNN1, WNT9A, GRHL1, FAM20A, ISL1, DIO2, PPP1R9A, ROS1, PLCXD1, DNMBP, IFI44L, MAL, SAT1, LDLRAD3, NHERF1, CYP2S1, AURKC, SPRY2, FRAT2, FGFR1, ABCA2, IFIT1, TCIM, PGAP6, WDR86, OTOP3, MTMR10, SAA2, INPP4B, CDH26, RNF185, LEMD1, MEIS1, OLIG1, C1orf21, GALNT6, KCNJ5, PM20D2, CRISPLD2, DEGS1, MYCN, SNX31, STK33, HOXA10, GPC1, BCL11A, ZFP42, GNAO1, KRT3, NWD1, C1QTNF6, PLA2G4A, HOXB5, KRT15, TMPRSS11A, CRIP2, EPHX1, CX3CL1, ENPP4, NECTIN3, XYLT2, A4GALT, NKAPL, GCNT3, OASL, RNF150, ERO1B, ADAP1, IL13RA1, OTX1, HERC5, DOCK9, CHST11, TCIRG1, SAMHD1, MSX1, MMP10, B3GNT7, NOL4L, KLHL4, BPGM, CABP4, PDPN, GADD45A, TGFB3, RNF144A, HOXC13, OAS2, TERT, TMEM178B, XBP1, PCDHGB2, CREB3L2, SLC12A7, DIRAS1, RASGEF1B, RUNDC3A, FAM114A1, NAT1, DDX60, ISG20, S1PR1, UXS1, SASH1, DKC1, GRAMD2B, CKB, SIM2, TOR4A, GNG2, PLXDC2, CPE, TMEM132B, GNB5, KDELR3, PIP, CCDC146, MYB, PCDHGA2, POPDC3, SLC39A8, SHISA9, HELZ2, GSTA4, CDH2, ARFGAP3, TAGLN, BPIFB4, CASP1, TACC3, USP18, KBTBD8, MME, TF, CLEC2B, EEF1A2, FBXO32, NUDT4, KLK5, IRX4, IGSF9B, HOXB3, PNLIPRP3, RTKN2, CYBRD1, PAMR1, RASGRP1, P3H3, SACK1C, MTHFR, CERS3, MELTF, GPR68, SLC16A3, COX6B2, FGFRL1, PLPP2, MFAP3L, DMTN, SIX1, TRPS1, DAPL1, PLAC8, CEP112, ODAPH, DENND1C, SLC22A15, IGSF5, ADAMTS6, ADAMTS15, MOCOS, CYP2C18, GRHL3, CAVIN2, P2RX5, CCDC85C, CENPW, PPM1K, MOCS1, LCN2, B4GALT4, HPGD, DHX58, TMPRSS2, NEXN, TRERF1, GMDS, TLE3, SH2D1B, EPS8, CSTF2, AMTN, WIPF1, CTSB, BLMH, GATA6, ZNF395, TFF1, APOD, SLC24A3, PRSS23, KCNN4, IFI27, ABO, CHST2, RIGI, NIPAL4, EDARADD, PTCHD4, TBX3, THEMIS2, BCL11B, SERPING1, ZNF608, SPTSSA, ARSF, ANO1, KRTDAP, KCNMA1, PTPRM, MEFV, PLAGL2, MTSS2, IFNK, FGF1, JDP2, ADH7, CHST4, AHDC1, CPA4, FHOD3, DUSP5, LXN, LOXL2, C1orf115, ULBP3, PAX1, SERPINE1, DNASE1L3, SERPINB12, TXN, IL12RB2, ATP1B1, PARD3B, SV2B, MAML3, KCNS2, OCA2, HOXA4, PARP9, NLRC5, ENPP5, ALCAM, PDLIM4, QPRT, ATP10B, MUC15, IL12A, TRIM62, CD40, PHACTR3, UBXN10, PPARGC1B, BNIP5, APBB1, TGFB2, RUSC2, ARSI, F5, GNA14, ABHD2, UGDH, FAM3C, CD59, LRG1, CASP14, SLC18A3, SLC10A6, FAM171A2, IFITM1, NDN, SRGAP2, TRANK1, PORCN, EPHA8, SLC25A26, MLIP, HOXB13, FHDC1, LONRF3, FAXDC2, LPAR6, FUT6, PYHIN1, ASPRV1, GJB1, GPNMB, GRIK4, PPFIBP2, CNKSR3, STAT1, PAPPA, CALCRL, SPHK1, VLDLR, CTSD, HOXA11, ANKRD65, BSPRY, CLDN10, SPON2, THRB, ICOSLG, ANKRD46, GGT6, COL1A1, SEMA3C, RASSF4, GABRA3, SLC1A6, ANXA4, TTC39A, PLOD3, CACHD1, NPR3, DYNLT3, CDK18, KRT77, PLA2G4F, SLC40A1, CAPN6, RDH10, ARL14, GBP6, UBE2L6, MGLL, TIGD2, TACC2, XAF1, HRNR, GRIA3, MGST1, DRC11, LYLDT1, ACKR2, CBFA2T3, VIM, MYADM, GABRA2, IP6K3, POSTN, KCNK7, TMEM163, NWD2, PRDX1, COL9A2, LMO4, TENT5C, CCDC8, DDIT4L, CPD, ID4, OAS3, HCAR3, COL6A1, STX19, SLC39A2, HYAL1, CPVL, KRT18, NCALD, FMO1, OGFRL1, PLCE1, LAMP3, ZNF782, ADGRV1, KLHDC7B, CDK14, SORBS2, MRC2, RNF183, TNS3, POR, PCP4L1, CCN6, SIRPA, SMIM22, HOXC8, SOX2, ZBTB7C, NHLH2, THOC3, HES6, DPYSL3, BIN1, NKX2-3, SCIN, SLC2A13, SHROOM3, RARRES1, ESR1, BASP1, WNT5B, ICAM1, GPR132, MYEOV, RUNX3, CYP27A1, B4GALT1, SLC13A5, FRMD8, IDH2, TMEM158, GDF15, CD9, TMPRSS11D, TPPP, NDRG4, DMRTA1, SLC15A1, LRRK2, HOXB7, SEMA7A, MAOB, SDR16C5, SLC2A12, SLAMF7, BNIP3, INHBB, FOXN3, PSAP, TRIM61, TBC1D4, FAM3B, PTTG1IP, DBP, SUOX, ZNF467, PTHLH, CSRP2, TRPM6, RAB7B, VILL, REPS2, PHYHIPL, ECSIT, RBMS2, VCAN, GALNT5, GNG4, CYP4B1, PIP5K1B, LY75, TNFRSF10D, SLC2A10, CDYL2, NKX3-1, GPX1, TSPAN18, KLK6, IGF2BP3, IL2RG, ALDH3B2, CTSH, GLIPR1, SCNN1B, TENT5B, AGR2, HMGN3, CYP11A1, TM4SF1, ATP13A4, TP73, TRNP1, SERPINB11, ADGRE2, TTLL12, LRRC32, ATP6V0D2, LYPD2, CALML5, ADAM28, STXBP6, CD14, SLC7A8, VAV1, CARHSP1, DNER, SLC27A2, PCNX2, PDGFB, EGR3, PDZK1IP1, CD6, MXRA7, MYL9, RHBDL2, ANGPTL4, ARRB1, SACK1E, SNX8, ALAD, SLC16A2, HOXC6, SERPINB9, PLCB1, ABCA12, HSD11B2, KALRN, NAV1, LMCD1, LIF, KCNC2, CPM, ASCL2, BANK1, PPARGC1A, CEACAM7, SERPINB1, CLMN, IQSEC1, ARHGDIB, PTPRH, SNCA, FOXO4, IL34, ARHGAP28, SH3TC1, IFIT3, ACVR1B, TUBA1A, TPST1, ISG15, SLC47A2, SLC6A11, GAL3ST4, LIPK, NEDD4, HDAC9, IFFO2, ZNF528, CMTM8, FAM20C, KHDRBS3, C2CD4A, HCAR2, SLC25A29, PGCKA1, ZNF648, KRT8, PGM2, IFI44, SPECC1, KLF12, IRAK2, KCNK15, KCNS1, GIMAP2, PTPN22, PDZD2, FAM3D, NSG1, LYN, MX1, BGN, C3orf18, ALDH1A1, DKK1, CCND1, CHPF, HAPLN3, CYP2E1, TNFRSF21, DYNAP, CSPG4, TFPI, HOXA7, TSKU, TMPRSS11F, ADGRE5, MRAS, SEMA6D, STC1, NATD1, CMYA5, NPTX1, PARP12, HLCS, PLA2G7, SESN3, SYNE2, UST, ARMH4, NTN1, MTARC2, LPXN, SYTL5, SDC3, CNTN1, CEBPA, HERC6, ARHGAP26, B2M, RASSF2, CGNL1, PTPRN, LOC128125822, SLC41A2, PLEK, CFH, P4HA3, TRPM2, CEP85L, HOXC11, MAFB, PTPRJ, APPL1, MARK1, TNFSF4, ABHD11, SLC25A21, FOLR1, MMP14, PLOD2, ABR, SEMA6A, SH3GL3, VNN2, MMP15, GREB1, BCAS1, NKAIN1, ANXA1, TSPAN1, PDE4B, SAMD11, POPDC1, PPP1R1C, VSIG10L2, TGM2
Column: media-5.csv--Unnamed_0
Caption: the genes identified two main clusters we designate as “HFK-up” and “HFK-down,” respectively (see **Supplementary File 5**)  Supplementary File 5. “Raft_bio_global_cluster_annotations.csv”. Comma-separated gene list, ordered by lowest P-adj

Genes (5): SLC25A5, F3, F2, C3, C2
Column: media-2.csv--Sample; nihpp-2023.01.19.524743v1.nxml--Sample
Caption: We analyzed the transcriptome of 3D organotypic epithelial tissues using RNA-seq (Supplementary File 1, **2**)  Supplementary File 2. “Raft_bio_groups.csv”. Comma-separated RNA-seq sample metadata including experimental design groups

Genes (58): GGCT, DSC1, ERP27, SERPINB12, PIK3C2G, SLC39A2, DEGS1, TBC1D4, AQP3, SMIM22, HOXC4, NEDD4, SMPDL3A, SPTSSA, PHACTR3, KCNG1, LIPK, KRT10, KCNS1, PEX3, CERS3, IRX3, PLA2G4A, FADS6, ARSF, SP6, DAPL1, IGSF9B, CEBPA, TACC3, CALML5, HR, CACHD1, ABTB2, KRTDAP, HOXC12, MOCS1, CAVIN2, FAM120B, GPR15LG, RUNDC3A, DSC3, BCL11B, MCOLN3, HOXA7, PLAAT3, CYP4F3, CA2, CNTN1, HOXC6, SACK1C, HOXC10, IFFO2, SERPINB4, PLCXD1, NPFFR1, TIAM1, FRMD8
Column: media-15.csv--foreskin_up_genes_64
Caption: Functional enrichment on the 64 up-regulated differentially expressed genes (**Supplementary File 15**)  Supplementary File 15. “Raft_bio_foreskin_up_genes_64.csv”. Comma-separated gene list of foreskin-identifying up-regulated genes

Genes (138): ATP6V0A4, FOXE1, POSTN, SH3BGRL2, SDR16C5, FDCSP, TMEM171, SOX2, FUT6, IL13RA1, FAM171A2, LYZ, NKX2-3, ATP13A4, VLDLR, IL1RN, TMPRSS11A, CDH26, TDRD6, ARK2N, BCAS1, HSPA2, SESN3, TF, OCA2, DPYSL3, ATP1B1, NEURL1B, MYCN, TSPAN6, GLCE, FAM3B, ANO1, PPARGC1A, RNF128, PAX9, GBP6, SLC1A1, PLA2G7, PALMD, SHROOM4, CCL20, PTPRJ, MGLL, SLC2A13, CYP2C9, ARHGAP20, PLA2G2A, PAQR8, IGF2BP3, DEPTOR, TRIL, NDN, LRRC32, IL2RG, ARL14, WNT9A, CGNL1, ROBO2, TRNP1, LPAR6, LMO4, RNF183, ESAM, CYP2C18, NTN1, ALAD, MEIS1, NMU, SERPINB9, PLAC8, TENT5B, TMEM132B, IL36A, ID4, GPR183, TRPV4, ALCAM, SNCA, SNTB1, DYNAP, ERO1B, AGMO, FAM3D, GMDS, PTPRD, PAX1, RAB27A, SRPX2, CYP2S1, ADH7, CYP2E1, POU2AF1, ADAM28, TSPAN18, SYNE2, CPE, FIBIN, LRG1, PAPPA, SIM2, STOX2, MAOB, ARSI, TMEM163, CXCL17, PPP1R16B, PDZD2, TRIM6, RASSF4, SERPINB1, FOLR1, CLDN10, EDIL3, ENPP5, SULT1B1, FAM149A, RGS10, SH3GL3, IL34, GPC4, SLC60A1, GNA14, HEY2, C5AR2, GALNT13, ARHGAP28, WIPF1, ST6GALNAC1, HCAR3, PPP1R9A, CCNJL, AMTN, PLEK, NHERF1, SLC11A2, ARMH4, SORBS2
Column: media-21.csv--tonsil_up_genes_155
Caption: (44.9%, 53/118, Supplementary File 20). The 65 cervix-specific up-regulated differentially expressed genes (55.1%, 65/118, **Supplementary File 21**)  Supplementary File 21. “Raft_bio_tonsil_up_genes_155.csv”. Comma-separated gene list of cervix-identifying up-regulated genes

Genes (55): PRAC1, CUX2, PRSS23, ESR1, GREB1, LXN, NXNL2, RDH10, SIX1, ANGPTL4, ATP6V0D2, GASK1B, MSX1, LURAP1L, SHROOM1, ANPEP, FKBP10, HOXB6, IGF2, C1QTNF6, PLCB1, SEMA3B, HPGD, HOXB9, CTSH, RTP4, SH3TC1, CHST2, MELTF, CABP4, HOXD11, DKK1, MYEOV, HYAL1, GPR132, COX6B2, TFF1, CRLF1, ENC1, RGS2, FER1L6, HOXB2, STS, HOXA11, ADGRE5, HOXB7, KLHDC7B, CCN6, HOXB13, STC1, COL8A1, AP1S3, CYP27A1, GPX2, LGALS1
Column: media-18.csv--cervix_up_genes_65
Caption: In parallel, an analysis of the 155 tonsil up-regulated genes (57.2%, 155/271, **Supplementary File 18**)  Supplementary File 18. “Raft_bio_cervix_up_genes_65.csv”. Comma-separated gene list of tonsil-identifying up-regulated genes

Genes (51): FMO1, SPESP1, SH3BGRL2, FHDC1, MAN1A1, DIO2, CAPNS2, S100A12, RASSF10, ZFY, KRT78, OTX1, TMPRSS11F, HLF, RPS4Y1, SMIM22, FAM3D, GPNMB, BCL11A, ACP3, WNT10A, RHBDL2, NDRG2, RASGRP1, EIF1AY, RORA, ATP6V0A4, MAFB, NIPAL4, AQP3, SORD, TBL1Y, S100A8, TGM1, DOCK3, AMOT, NKAPL, PLXDC2, GAS7, CPM, FRAT2, HCAR3, RAB7B, CEACAM7, PROS1, PPFIBP2, HCAR2, TP73, FAM3B, USP9Y, CSRP2
Column: media-17.csv--cervix_down_genes_53
Caption: genes (Figure 7B). 116 of these 271 genes (42.8%) are down-regulated in tonsil-derived tissue (**Supplementary File 17**)  Supplementary File 17. “Raft_bio_cervix_down_genes_53.csv”. Comma-separated gene list of tonsil-identifying down-regulated genes

Genes (185): BPGM, SNTB1, C1orf115, CKB, SPON2, GLRX, ABHD2, MYL9, CCN2, LGALS1, RND1, FBXO2, FGF1, CRIP2, TSPAN1, SDK2, ABO, KRT18, ZNF648, KCP, MMP2, NEXN, EGFL6, TMEM132A, PLOD2, FAM107B, ACSL5, GABRA3, SLC16A2, C3, UGDH, CX3CL1, TFPI, TNFRSF21, WNT5B, PAQR8, TSPAN13, VNN1, B4GALT5, RUNX1, ZNF528, LEMD1, VNN2, SEMA7A, SPRY2, ABHD11, TRPS1, GPR68, SIRPA, MMP14, ADH7, ZNF704, FOXE1, BMPR1B, RBMS2, MILR1, NDN, CYP1B1, PDPN, THEMIS2, CUEDC1, SAT1, SHANK2, XYLT2, PGPEP1, CHST6, KDELR3, RTP4, RUSC2, TMPRSS11D, PRSS12, C5AR2, PLPP2, FBN1, KCNMA1, VIM, GPC1, KCNN4, SLC2A12, CBFA2T3, KRT19, TM4SF1, TSPAN5, CFH, LY75, CYP2U1, SLAMF9, LOXL2, SAA2, CCDC68, MYADM, B3GALT5, HNF4G, ADGRB1, GLIPR1, RARB, EEF1A2, ABCA2, C2CD4A, PGAP6, CYGB, STON1, MYRF, CCND1, HES4, DMTN, LAMB3, ICAM1, MUC5B, CSPG4, SPMIP1, PORCN, CTSZ, ICAM5, COX6B2, TMEM178B, P4HA2, P3H3, FAM114A1, WIPF1, PTCHD4, HACD4, LRRN1, CDK18, PTHLH, PLAC8, GLCCI1, NTN1, PTPRN2, UBXN10, CHPT1, COL1A1, ADAMTSL3, PDZRN3, CHST2, ZNF608, TGFB3, DDIT4L, LBH, MTARC2, IP6K3, ORAI2, SPHK1, CAPN2, SAA1, AGR2, FN3K, KHDRBS3, PIP, TNS3, LIF, GDF15, NPR3, LTBP2, GATA6, ENO2, GRIA3, SLC16A3, POPDC3, SDK1, MYEOV, PTPRH, LPXN, LMCD1, TGM2, MRAS, AXL, DAGLA, HDAC9, TBX1, IQSEC1, SLC1A1, MRC2, CCN1, NINL, VSTM2L, CRISPLD1, CUX2, VCAN, MAPK10, KRT8, PLCD3, SLC2A10, TAGLN, TGFB2
Column: media-14.csv--foreskin_down_genes_203
Caption: differentially expressed genes are down-regulated in foreskin relative to cervix and tonsil (76.0%, 203/267, **Supplementary File 14**)  Supplementary File 14. “Raft_bio_foreskin_down_genes_203.csv”. Comma-separated gene list of foreskin-identifying down-regulated genes

Genes (103): OAS1, ETV7, SKAP2, HOXA7, PHACTR3, HOXA3, HOXC10, QPRT, SYNE1, NWD2, SP100, NID1, SLC39A8, NSG1, IFNK, ZPLD1, THRB, MME, HOXC8, ISL1, DNER, SERPING1, ACKR4, LAMP3, IFI44L, HOXC11, RSAD2, IFIT1, IFIT5, OTULINL, PLA2G4F, MSX2, GALNT6, OAS2, PARP9, NLRC5, IFIT3, MOCS1, DDX60, UBE2L6, RIGI, SERPINB4, C1QTNF6, CRISPLD2, HOXC6, UST, SCARB1, ARSF, CMYA5, SCNN1G, NDRG4, CMPK2, IRX2, ACSF2, PARP12, B2M, APBB1, IRX4, THBS2, GATA3, HELZ2, GAL3ST4, DDX60L, ZNF107, HOXA4, OSR2, KRT10, IRX3, HERC6, HSD11B2, USP18, OAS3, HOXA1, KLHDC7B, IRX5, HOXC9, MX1, ABCA12, RARRES1, ISG15, IFIH1, SH2D1B, HOXA10, PPM1K, CCDC8, OASL, SAMD9L, ANKRD29, IFI6, MGST1, SRGAP2, SLAMF7, HOXC13, STAT1, PNLIPRP3, CLEC2B, IFI44, EIF2AK2, ESR1, SAMHD1, IGFL2, KCTD17, VILL
Column: media-20.csv--tonsil_down_genes_116
Caption: differentially expressed genes are down-regulated in cervix compared to the other tissues (44.9%, 53/118, **Supplementary File 20**)  Supplementary File 20. “Raft_bio_tonsil_down_genes_116.csv”. Comma-separated gene list of cervix-identifying down-regulated genes

Paper: PMC9882319
